Paper: PMC4287622 (part 1 of 2)
Gene lists read by software from the paper's tables and supplementary files (Rummagene). Names were converted to human gene symbols, whatever the organism studied; row order is not kept.

Column: pone.0116404.s005.xls-Sheet1-Unnamed_1; pone.0116404.s001.xls-Overlap_Data_Included-Unnamed_14
Caption: Data Inclusion for Muscle-Invasive Bladder Carcinoma—mRNA.Provided are gene symbols pertaining to the muscle-invasive phenotype (T2–T4) of bladder carcinoma resulting from transcriptomics studies (inculsion criteria of >50 molecules in the study), together with expression levels and PubMed identifiers. Protein coding genes that only hold differential expression information are provided with links from available studies.(XLS)  Click here for additional data file
Genes (401): ABAT, ABCA1, ABCC3, ABHD5, ABL1, ACBD3, ACO2, ACP6, ACTB, ACTN1, ACTN4, ACTR1A, ADAR, ADIPOR2, ADIRF, ADORA3, AEBP1, AGR2, AK2, ALDH9A1, ANAPC5, ANKRD29, ANP32A, ANXA6, AP1G2, AP2M1, APEH, API5, AQP9, ARF4, ARL6IP1, ARRDC1, AS3MT, ASPN, ATG9B, ATP5F1B, ATP6V0E1, ATXN1, ATXN10, B4GALT1, BAP1, BCAS1, BCKDHB, BCL2, BCL2L11, BDNF, BHLHE41, BLCAP, BLOC1S6, BSG, BTG2, C11orf58, C1QBP, C1R, CALD1, CAP1, CAV1, CBFB, CBX7, CCN1, CCN2, CCND1, CD164, CD8A, CDC14B, CDK4, CDKN1A, CEBPB, CELF1, CELSR2, CHODL, CHST15, CHSY1, CILP, CLCN3, CNN3, COL10A1, COL11A1, COL16A1, COL1A2, COL3A1, COL5A1, COL5A2, COL5A3, COL6A3, COP1, COPZ2, CORO1C, CORO2B, CREB3L1, CREBL2, CTDSP2, CTNND2, CTSB, CTSK, CTSL, CXCL2, CXCL3, CXCL8, CYP1B1, CYP4B1, DAP, DCN, DCTD, DDX31, DDX5, DECR1, DEGS1, DHCR24, DHX15, DIO2, DMTF1, DNM2, DPT, DSE, DUSP1, E2F1, EDNRA, EGFR, EGR1, EIF1, EIF2AK2, ELOVL5, EMP1, ERBB3, ERRFI1, ESR1, ESR2, EXOG, EYA4, F11R, FABP6, FAP, FBN1, FBP1, FDFT1, FGFR3, FHIT, FMO1, FN1, FNDC3B, FOXA1, FXYD3, G0S2, GAB1, GALNT1, GAS1, GATA3, GATA6, GCLC, GDE1, GFPT2, GJA1, GLCCI1, GNAI3, GNPDA2, GPX2, GREM1, GRSF1, H3-3B, HADH, HADHB, HAND2, HDAC4, HEMK2, HIF1A, HMGA2, HMGCS2, HOXA11, HPGD, HSD17B2, HSPB2, HSPD1, HTATIP2, ID3, IFFO1, IFITM1, IGFBP3, IKBKE, IL6, IMPDH2, INHBA, IRAG2, ISLR, ITCH, ITFG2, ITGA5, ITPRID2, JAG1, JAK1, JARID2, JMJD6, JPT1, JUN, KCNJ14, KGD4, KIAA0232, KIF2A, KIR3DL1, KLF7, KRT19, KRT20, KRT6A, LAMC1, LASP1, LDHB, LILRA1, LITAF, LMBRD1, LOX, LRRC1, MAGT1, MAOA, MAP2K4, MAP4K4, MAPT, MCL1, MDH2, MECP2, MED1, MEIS1, MET, MFAP3L, MFAP5, MITF, MMD, MMP11, MMP3, MRC2, MRPL2, MS4A7, MT1E, MT1G, MT1H, MT1X, MTAP, MTX1, MYLIP, MYLK, MYO10, MYO1B, MYRIP, NBN, NDEL1, NDUFAF1, NELFCD, NFATC1, NFIB, NFYA, NNMT, NOTCH2, NPAS2, NPC1, NR4A3, NTAN1, OAF, OLFML2B, OPHN1, OR10H2, OR10H3, PAPSS2, PARP4, PCBP2, PCCB, PCSK5, PDCD4, PDLIM3, PDLIM7, PER1, PGRMC2, PIM1, PLEKHG3, PLSCR3, PLSCR4, POF1B, POGK, POLR2I, POSTN, PPARG, PPFIBP2, PPP1R13L, PTBP1, PTBP2, PTK2B, PTPN12, PTPRD, PTTG1IP, RAB15, RAB31, RAB34, RAB7B, RAF1, RARG, RASA1, RBMS1, RECK, RGS1, RGS2, RHOB, RNF128, RPS19, RRAD, RTKN, RTL6, RUNX1, RUNX1T1, SBDS, SERP1, SERPINA3, SFRP4, SGK1, SGPL1, SH3TC2, SIRT1, SLC12A8, SLC14A1, SLC16A1, SLC22A5, SLC29A3, SLC2A3, SLC37A1, SLC43A3, SLC44A1, SMAD6, SMO, SNX1, SOCS3, SORL1, SOX21, SOX4, SP1, SPCS1, SPHK1, SPON2, SRSF9, SSX1, ST3GAL5, STAM2, STMN1, SUGCT, SULF1, TAB2, TAGLN, TAGLN2, TARBP1, TCEA1, TCF4, TEAD1, TGFB3, TGFBI, TGFBR1, TGFBR2, TGM2, THBS1, THEMIS2, TIMP3, TJP2, TLCD3A, TMBIM6, TMEM109, TNC, TNFAIP3, TNFAIP6, TNPO1, TOM1L1, TOX3, TP53INP1, TRAK1, TRAPPC3, TRIM2, TRIM26, TRIM39, TRPV1, TSPAN12, TUBB6, UBE2I, UBE2N, UGT1A3, UPK1A, UPK2, UPK3A, UQCRC2, USP46, USP48, VEGFA, VILL, VPS37C, VRK3, VSNL1, WDR62, WDR83OS, XPNPEP2, YAP1, YIPF5, YWHAZ, ZBTB48, ZDHHC3, ZDHHC4, ZEB1, ZFP91, ZNF543

Column: pone.0116404.s004.xlsx-Significant_gene_symbols-Unnamed_1; pone.0116404.s001.xls-Overlap_Data_Included-Unnamed_12
Caption: The detailed information on all differentially expressed molecular features is available in S2 and **S4**  Data Inclusion for Muscle-Invasive Bladder Carcinoma—DNA-Methylation.Provided are gene symbols pertaining to the muscle-invasive phenotype (T2–T4) of bladder carcinoma identified from methylation studies, together with expression and methylation levels in addition to their PubMed identifiers.(XLSX)  Click here for additional data file
Genes (73): ABAT, ADAMTS2, ADAMTS9, ADAMTSL1, ADRM1, ALOX12, ARHGEF28, BEND7, CACNA1C, CCND1, CELSR2, COL4A6, CPXM2, CRISPLD2, DCHS1, DIP2C, DYSF, ECT2, ELAVL2, ESR1, FBXL7, FGFR1, GAS6, GMDS, GPT2, HECW2, HIC1, IGFL1, INPP5A, ITPR3, KRT17, LAMA3, LAMB3, LAMC2, LDB2, LPCAT1, LRRC32, MEIS2, NFATC1, NOS2, NTN1, NXN, PALLD, PBX1, PCSK2, PDZRN3, PEX14, PGGHG, PHACTR3, PKN1, PNPLA7, PPP2R2B, PRIMA1, PTPRD, PTPRU, RASAL1, RGS11, RIMS3, RORA, SCARA5, SHROOM2, SLIT2, SMOC2, TAFA5, THEM6, TMEM134, TOP3B, TRAF3, TRIP13, TRPM2, UQCC1, XYLT1, ZNF521

Column: pone.0116404.s001.xls-Overlap_Data_Included-Unnamed_10
Caption: in total 1,279 proteins of which 1,054 were unique protein-coding genes associated with MIBC (**S1 Table**)  Overlap Analysis, molecular feature sets from literature mining and omics screening.Sheet one lists protein coding genes retrieved from DNA mutation, methylation, transcriptomics, metabolomics and literature screening. Redundant entries were ranked based on the frequency of occurence. Combing all protein coding genes resulted in 1,054 unique protein coding genes.(XLS)  Click here for additional data file
Genes (33): ARID1A, ATM, BTG2, CCND3, CDKN1A, CDKN2A, CTNNB1, EID2, ELF3, ERBB2, ERBB3, ERCC2, FGFR3, FOXA1, FOXQ1, GPC5, HORMAD1, HRAS, KDM6A, KLF5, NFE2L2, PAIP1, PIK3CA, RB1, RHOA, RHOB, RXRA, STAG2, TP53, TSC1, TXNIP, ZFP36L1, ZFR2

Column: pone.0116404.s001.xls-Overlap_Data_Included-Unnamed_16; pone.0116404.s006.xls-Significant_miR_targets-Unnamed_2
Genes (292): ABCA1, ABHD5, ABL1, ACBD3, ACTR1A, ACVR1B, ADAR, ADCY6, ADIPOR2, AHRR, AK2, ALDH9A1, ALPL, ANKRD27, ANKRD29, AP2M1, API5, ARCN1, ARF3, ARF4, ARFIP1, ARHGEF18, ARID4B, ARRDC1, ATP6V0E1, ATP6V1B2, ATXN1, B4GALT1, BACH1, BAP1, BCL2, BCL2L11, BCL7A, BDNF, BLCAP, BLOC1S6, BMF, BMPR2, BTG2, C11orf58, CAMTA1, CAP1, CAV1, CBFB, CBX7, CCDC25, CCN2, CCND1, CCSAP, CD164, CDC14B, CDC25A, CDC34, CDH1, CDK4, CDKN1A, CDX2, CEBPB, CELSR2, CERS2, CHODL, CHSY1, CLCN3, CNN3, CORO2B, CREBL2, CTDSP1, CTDSP2, CTNNB1, CXCL8, DDX5, DHCR24, DHX15, DICER1, DLL1, DMTF1, DNM2, DNMT3A, E2F1, E2F3, EFNA3, EGFR, ELK3, ELOVL5, EML4, ERBB3, ERBB4, ERRFI1, ESR1, ETV6, EYA4, F11R, FA2H, FBXO28, FCHO2, FGFR1, FGFR3, FNDC3B, G6PD, GAB1, GALNT1, GAS2L1, GATA6, GCH1, GJA1, GLCCI1, GNAI2, GNAI3, GNPDA2, GRIA2, H3-3B, HAND2, HCN2, HDAC4, HIF1A, HMGA2, HOXA1, HOXA11, HOXA7, HOXC8, HSPD1, HTATIP2, IGF1R, IKBKE, IQGAP1, IRS1, IRS2, ITCH, JAG1, JAK1, JAKMIP1, JARID2, KCNH2, KIF2A, KRAS, LAMC1, LASP1, LDLRAP1, LIN7C, LITAF, LMO2, LRRC1, MAGT1, MAP2K4, MAP3K12, MAPK14, MAPK7, MAPK9, MCL1, MECP2, MED1, MEIS1, MEIS2, MET, MITF, MMD, MMP13, MTAP, MTMR6, MTX1, MXD4, MYO10, MYRIP, MYT1, NCOA3, NFATC1, NFIB, NLK, NOTCH1, NOTCH2, NTRK3, OAF, ONECUT2, OSBPL7, OSBPL8, PAK5, PAPSS2, PARP16, PDCD4, PGF, PGM1, PGRMC2, PHB1, PHF19, PIM1, PLAG1, PLOD3, PLP2, PLSCR3, PODXL, POGK, POLR3G, PPP1R13L, PPP3CA, PREX1, PRKCE, PRKD1, PTBP1, PTBP2, PTEN, PTPN12, PTPRD, PTTG1IP, RAB34, RAF1, RARG, RASA1, RASGRP1, RASSF5, RAVER2, RB1, RBL1, RBMS1, RDH10, RECK, RFFL, RHOB, RHOG, RNF138, RNPEPL1, RP2, RTKN, RUNX1, RUNX1T1, RYK, SERP1, SFPQ, SGPL1, SIRT1, SLC15A4, SLC16A1, SLC17A5, SLC22A5, SLC30A7, SLC44A1, SMAD2, SMAD5, SMCO4, SOCS1, SOCS3, SOX4, SOX5, SP1, SPDEF, ST18, STMN1, SUCLG2, SURF4, TAB2, TAGLN2, TARBP1, TCF4, TEAD1, TGFB2, TGFBI, TGFBR1, TGFBR2, THBS1, TIMP3, TJP2, TLCD3A, TMEM109, TMEM263, TNPO1, TOM1L1, TP53INP1, TRAF6, TRAPPC3, TRIM2, TRIM71, TSG101, TUBB6, TUSC2, UBE2I, UHRF1, USF2, USP1, USP46, USP48, UST, VAMP3, VCF1, VEGFA, VPS37C, WNT3A, XPO6, YAP1, YWHAZ, ZBTB10, ZEB1, ZFP91, ZFPM2

Column: pone.0116404.s001.xls-Overlap_Data_Included-Unnamed_18; pone.0116404.s007.xls-Significant_metabolite_targets-Unnamed_3
Genes (326): AADAT, AASS, ACAA2, ACE2, ACER1, ACER2, ACOT1, ACOT2, ACOT4, ACOT7, ACOT8, ACSBG1, ACSBG2, ACSL1, ACSL3, ACSL4, ACSL5, ACSL6, ACY1, ACY3, ACYP1, ACYP2, AFMID, AGMAT, AHCY, AHCYL1, AHCYL2, ALDH9A1, ALKBH8, AMD1, AOC1, AOC2, APRT, AS3MT, ASAH1, ASAH2, ASAH2B, ASH1L, ASMT, ASMTL, ASPA, ASPG, BAAT, BBOX1, BCAT1, BCAT2, BCHE, BHMT, BHMT2, BTD, BUD23, CAMKMT, CARM1, CARNS1, CBS, CDK5RAP1, CDKAL1, CEL, CES1, CES2, CES3, CES5A, CHDH, CKB, CKM, CKMT1A, CKMT2, CLC, CMTR1, CNDP1, COMT, COQ3, COQ5, CPT1A, CPT1B, CPT1C, CPT2, CRAT, CROT, DDC, DHPS, DIMT1, DMGDH, DNMT1, DNMT3A, DNMT3B, DNMT3L, DOT1L, DPH5, DPYD, EGFR, EHMT1, EHMT2, ELP3, EMG1, EPX, EZH1, EZH2, FARS2, FARSA, FARSB, FASN, FBL, FBLL1, FGFR1, FTSJ1, FTSJ3, GAMT, GATM, GCH1, GDA, GNAI1, GNAQ, GNAS, GNMT, GOT1, GOT2, GPR17, HAL, HARS1, HARS2, HDC, HEMK1, HENMT1, HIPK1, HNMT, HPRT1, HRH1, HRH2, HRH3, HRH4, ICMT, ID3, IL4I1, INMT, IYD, KARS1, KDM2A, KDM2B, KMO, KMT2A, KMT2B, KMT2C, KMT2D, KMT2E, KMT5A, KMT5B, KMT5C, KYAT1, KYAT3, KYNU, LCMT1, LCMT2, LGALS13, LIAS, LIPC, LIPE, LIPF, LIPG, LPL, LPO, LRTOMT, LYPLA1, LYPLA2, MAT1A, MAT2A, MAT2B, MEPCE, METTL1, METTL15, METTL2B, METTL3, METTL6, MOCS1, MPO, MRM2, MTAP, MTR, MTRR, NNMT, NSD1, NSD2, NSD3, NSUN2, NSUN3, NSUN4, NSUN6, NSUN7, NTMT1, NTMT2, OAZ1, ODC1, OLAH, PAH, PAOX, PCCA, PCCB, PCMT1, PDPR, PEMT, PLA2G10, PLA2G12A, PLA2G1B, PLA2G2A, PLA2G2D, PLA2G2E, PLA2G2F, PLA2G3, PLA2G4A, PLA2G4B, PLA2G4C, PLA2G4D, PLA2G4E, PLA2G4F, PLA2G5, PLA2G6, PLB1, PLOD1, PLOD2, PLOD3, PMF1, PNLIP, PNLIPRP1, PNLIPRP2, PNLIPRP3, PNMT, PNP, PNPLA2, PNPLA3, PNPLA4, PNPLA6, PNPLA8, PPARG, PPT1, PPT2, PRDM2, PRDM6, PRDM7, PRDM9, PRDX6, PRMT1, PRMT2, PRMT3, PRMT5, PRMT6, PRMT7, PRRX1, QTRT1, QTRT2, RNMT, RSAD1, RSAD2, SARDH, SAT1, SETD1A, SETD1B, SETD2, SETD3, SETD7, SETDB1, SETDB2, SETMAR, SLC16A10, SLC16A2, SLC18A2, SLC22A1, SLC22A16, SLC22A4, SLC22A5, SLC25A20, SLC25A26, SLC25A29, SLC27A1, SLC27A3, SLC27A4, SLC27A6, SLC29A2, SLC38A3, SLC6A8, SLC7A8, SLCO1B1, SMOX, SMS, SMYD2, SMYD3, SRM, SUV39H1, SUV39H2, TARBP1, TAT, TFB1M, TFB2M, TGS1, TH, THEM4, THEM5, TMLHE, TPMT, TPO, TRDMT1, TRMT11, TRMT13, TRMT2B, TRMT44, TRMT5, TRMT61A, TRMT61B, TRMU, TTL, TXNRD1, TYMP, TYR, TYW1, TYW1B, TYW2, TYW3, UCKL1, UPP1, UPP2, UPRT, VARS1, VARS2, XDH, YARS1, YARS2, ZNF219

Column: pone.0116404.s001.xls-Overlap_Data_Included-Unnamed_20; pone.0116404.s002.xls-Non_redundant_gene_Symbols_LIt-Unnamed_3
Genes (121): ABCB1, ANXA10, AQP3, ARAF, AURKA, AXL, BAD, BAX, BCL2, BCL2L1, BECN1, BIRC5, BSG, CA9, CASP3, CD34, CDC37, CDH1, CDK2, CDK4, CDKN1A, CDKN1B, CDKN2A, CEACAM5, CIP2A, CLDN7, COL7A1, CRP, CTNNB1, CTNND1, CTSE, CXCL8, DIABLO, DNMT1, E2F1, E2F3, EGFR, EGR1, ERBB2, ERBB4, FAS, FASN, FGF1, FGF2, FGFR3, FOS, FOSL1, FOXA1, FOXO3, GATA3, GRB2, GRIN2A, HGF, HIF1A, HMGB1, HNF4G, HPSE, HRAS, HSPA1A, HYAL1, IMP3, ITGA6, ITGB4, JUN, KDR, KPNA2, LGALS3, MAPK1, MDM2, MET, MKI67, MMP11, MMP2, MMP9, MRE11, MYCL, NFKB1, NR1I2, NR2F6, NR4A1, NR4A2, NR4A3, PDGFA, PLAU, PLAUR, PLK1, PRKCA, PRKCB, PRKCG, PRKCH, PRKCZ, PTEN, PTGS2, PTPRF, RAF1, RB1, RECK, RPA1, RPA2, S100A2, S100A4, SDC1, SERPINB5, SH3GL2, SNAI1, SOS1, SOS2, ST6GALNAC6, STAT3, TFAP2A, THBS1, TIMP1, TIMP2, TOP2A, TP53, TP63, TYMP, UPK3A, VEGFA, VEGFC, VEGFD

Column: pone.0116404.s009.xls-Sheet1-Table_S9_List_of_th_Unique_protein_coding_genes_used_for_buidling_the_induced_subgraph
Caption: of 286 proteins that form protein-protein interactions in the MIBC subgraph is available in **S9 Table**  Protein coding genes involved in the induced Subgraph.Provided are the MIBC-asociated gene symbols in three different columns; a. 1,054 unique gene symbols from initial consolidation, b. 592 gene symbols excluding enzymes from metabolite signatures as well as miRNA targets c. 286 gene symbols that formed the induced subgraph, and d. interaction information among the 286 gene symbols.(XLS)  Click here for additional data file
Genes (1020): AADAT, AASS, ABAT, ABCA1, ABCB1, ABCC3, ABHD5, ABL1, ACAA2, ACBD3, ACE2, ACER1, ACER2, ACO2, ACOT1, ACOT2, ACOT4, ACOT7, ACOT8, ACP6, ACSBG1, ACSBG2, ACSL1, ACSL3, ACSL4, ACSL5, ACSL6, ACTB, ACTN1, ACTN4, ACTR1A, ACVR1B, ACY1, ACY3, ACYP1, ACYP2, ADAMTS2, ADAMTS9, ADAMTSL1, ADAR, ADCY6, ADIPOR2, ADIRF, ADORA3, ADRM1, AEBP1, AFMID, AGMAT, AGR2, AHCY, AHCYL1, AHCYL2, AHRR, AK2, ALDH9A1, ALKBH8, ALOX12, ALPL, AMD1, ANAPC5, ANKRD27, ANKRD29, ANP32A, ANXA10, ANXA6, AOC1, AOC2, AP1G2, AP2M1, APEH, API5, APRT, AQP3, AQP9, ARAF, ARCN1, ARF3, ARF4, ARFIP1, ARHGEF18, ARHGEF28, ARID1A, ARID4B, ARL6IP1, ARRDC1, AS3MT, ASAH1, ASAH2, ASAH2B, ASH1L, ASMT, ASMTL, ASPA, ASPG, ASPN, ATG9B, ATM, ATP5F1B, ATP6V0E1, ATP6V1B2, ATXN1, ATXN10, AURKA, AXL, B4GALT1, BAAT, BACH1, BAD, BAP1, BAX, BBOX1, BCAS1, BCAT1, BCAT2, BCHE, BCKDHB, BCL2, BCL2L1, BCL2L11, BCL7A, BDNF, BECN1, BEND7, BHLHE41, BHMT, BHMT2, BIRC5, BLCAP, BLOC1S6, BMF, BMPR2, BSG, BTD, BTG2, BUD23, C11orf58, C1QBP, C1R, CA9, CACNA1C, CALD1, CAMKMT, CAMTA1, CAP1, CARM1, CARNS1, CASP3, CAV1, CBFB, CBS, CBX7, CCDC25, CCN1, CCN2, CCND1, CCND3, CCSAP, CD164, CD34, CD8A, CDC14B, CDC25A, CDC34, CDC37, CDH1, CDK2, CDK4, CDK5RAP1, CDKAL1, CDKN1A, CDKN1B, CDKN2A, CDX2, CEACAM5, CEBPB, CEL, CELF1, CELSR2, CERS2, CES1, CES2, CES3, CES5A, CHDH, CHODL, CHST15, CHSY1, CILP, CIP2A, CKB, CKM, CKMT1A, CKMT2, CLC, CLCN3, CLDN7, CMTR1, CNDP1, CNN3, COL10A1, COL11A1, COL16A1, COL1A2, COL3A1, COL4A6, COL5A1, COL5A2, COL5A3, COL6A3, COL7A1, COMT, COP1, COPZ2, COQ3, COQ5, CORO1C, CORO2B, CPT1A, CPT1B, CPT1C, CPT2, CPXM2, CRAT, CREB3L1, CREBL2, CRISPLD2, CROT, CRP, CTDSP1, CTDSP2, CTNNB1, CTNND1, CTNND2, CTSB, CTSE, CTSK, CTSL, CXCL2, CXCL3, CXCL8, CYP1B1, CYP4B1, DAP, DCHS1, DCN, DCTD, DDC, DDX31, DDX5, DECR1, DEGS1, DHCR24, DHPS, DHX15, DIABLO, DICER1, DIMT1, DIO2, DIP2C, DLL1, DMGDH, DMTF1, DNM2, DNMT1, DNMT3A, DNMT3B, DNMT3L, DOT1L, DPH5, DPT, DPYD, DSE, DUSP1, DYSF, E2F1, E2F3, ECT2, EDNRA, EFNA3, EGFR, EGR1, EHMT1, EHMT2, EID2, EIF1, EIF2AK2, ELAVL2, ELF3, ELK3, ELOVL5, ELP3, EMG1, EML4, EMP1, EPX, ERBB2, ERBB3, ERBB4, ERCC2, ERRFI1, ESR1, ESR2, ETV6, EXOG, EYA4, EZH1, EZH2, F11R, FA2H, FABP6, FAP, FARS2, FARSA, FARSB, FAS, FASN, FBL, FBLL1, FBN1, FBP1, FBXL7, FBXO28, FCHO2, FDFT1, FGF1, FGF2, FGFR1, FGFR3, FHIT, FMO1, FN1, FNDC3B, FOS, FOSL1, FOXA1, FOXO3, FOXQ1, FTSJ1, FTSJ3, FXYD3, G0S2, G6PD, GAB1, GALNT1, GAMT, GAS1, GAS2L1, GAS6, GATA3, GATA6, GATM, GCH1, GCLC, GDA, GDE1, GFPT2, GJA1, GLCCI1, GMDS, GNAI1, GNAI2, GNAI3, GNAQ, GNAS, GNMT, GNPDA2, GOT1, GOT2, GPC5, GPR17, GPT2, GPX2, GRB2, GREM1, GRIA2, GRIN2A, GRSF1, H3-3B, HADH, HADHB, HAL, HAND2, HARS1, HARS2, HCN2, HDAC4, HDC, HECW2, HEMK1, HEMK2, HENMT1, HGF, HIC1, HIF1A, HIPK1, HMGA2, HMGB1, HMGCS2, HNF4G, HNMT, HORMAD1, HOXA1, HOXA11, HOXA7, HOXC8, HPGD, HPRT1, HPSE, HRAS, HRH1, HRH2, HRH3, HRH4, HSD17B2, HSPA1A, HSPB2, HSPD1, HTATIP2, HYAL1, ICMT, ID3, IFFO1, IFITM1, IGF1R, IGFBP3, IGFL1, IKBKE, IL4I1, IL6, IMP3, IMPDH2, INHBA, INMT, INPP5A, IQGAP1, IRAG2, IRS1, IRS2, ISLR, ITCH, ITFG2, ITGA5, ITGA6, ITGB4, ITPR3, ITPRID2, IYD, JAG1, JAK1, JAKMIP1, JARID2, JMJD6, JPT1, JUN, KARS1, KCNH2, KCNJ14, KDM2A, KDM2B, KDM6A, KDR, KGD4, KIAA0232, KIF2A, KIR3DL1, KLF5, KLF7, KMO, KMT2A, KMT2B, KMT2C, KMT2D, KMT2E, KMT5A, KMT5B, KMT5C, KPNA2, KRAS, KRT17, KRT19, KRT20, KRT6A, KYAT1, KYAT3, KYNU, LAMA3, LAMB3, LAMC1, LAMC2, LASP1, LCMT1, LCMT2, LDB2, LDHB, LDLRAP1, LGALS13, LGALS3, LIAS, LILRA1, LIN7C, LIPC, LIPE, LIPF, LIPG, LITAF, LMBRD1, LMO2, LOX, LPCAT1, LPL, LPO, LRRC1, LRRC32, LRTOMT, LYPLA1, LYPLA2, MAGT1, MAOA, MAP2K4, MAP3K12, MAP4K4, MAPK1, MAPK14, MAPK7, MAPK9, MAPT, MAT1A, MAT2A, MAT2B, MCL1, MDH2, MDM2, MECP2, MED1, MEIS1, MEIS2, MEPCE, MET, METTL1, METTL15, METTL2B, METTL3, METTL6, MFAP3L, MFAP5, MITF, MKI67, MMD, MMP11, MMP13, MMP2, MMP3, MMP9, MOCS1, MPO, MRC2, MRE11, MRM2, MRPL2, MS4A7, MT1E, MT1G, MT1H, MT1X, MTAP, MTMR6, MTR, MTRR, MTX1, MXD4, MYCL, MYLIP, MYLK, MYO10, MYO1B, MYRIP, MYT1, NBN, NCOA3, NDEL1, NDUFAF1, NELFCD, NFATC1, NFE2L2, NFIB, NFKB1, NFYA, NLK, NNMT, NOS2, NOTCH1, NOTCH2, NPAS2, NPC1, NR1I2, NR2F6, NR4A1, NR4A2, NR4A3, NSD1, NSD2, NSD3, NSUN2, NSUN3, NSUN4, NSUN6, NSUN7, NTAN1, NTMT1, NTMT2, NTN1, NTRK3, NXN, OAF, OAZ1, ODC1, OLAH, OLFML2B, ONECUT2, OPHN1, OR10H2, OR10H3, OSBPL7, OSBPL8, PAH, PAIP1, PAK5, PALLD, PAOX, PAPSS2, PARP16, PARP4, PBX1, PCBP2, PCCA, PCCB, PCMT1, PCSK2, PCSK5, PDCD4, PDGFA, PDLIM3, PDLIM7, PDPR, PDZRN3, PEMT, PER1, PEX14, PGF, PGGHG, PGM1, PGRMC2, PHACTR3, PHB1, PHF19, PIK3CA, PIM1, PKN1, PLA2G10, PLA2G12A, PLA2G1B, PLA2G2A, PLA2G2D, PLA2G2E, PLA2G2F, PLA2G3, PLA2G4A, PLA2G4B, PLA2G4C, PLA2G4D, PLA2G4E, PLA2G4F, PLA2G5, PLA2G6, PLAG1, PLAU, PLAUR, PLB1, PLEKHG3, PLK1, PLOD1, PLOD2, PLOD3, PLP2, PLSCR3, PLSCR4, PMF1, PNLIP, PNLIPRP1, PNLIPRP2, PNLIPRP3, PNMT, PNP, PNPLA2, PNPLA3, PNPLA4, PNPLA6, PNPLA7, PNPLA8, PODXL, POF1B, POGK, POLR2I, POLR3G, POSTN, PPARG, PPFIBP2, PPP1R13L, PPP2R2B, PPP3CA, PPT1, PPT2, PRDM2, PRDM6, PRDM7, PRDM9, PRDX6, PREX1, PRIMA1, PRKCA, PRKCB, PRKCE, PRKCG, PRKCH, PRKCZ, PRKD1, PRMT1, PRMT2, PRMT3, PRMT5, PRMT6, PRMT7, PRRX1, PTBP1, PTBP2, PTEN, PTGS2, PTK2B, PTPN12, PTPRD, PTPRF, PTPRU, PTTG1IP, QTRT1, QTRT2, RAB15, RAB31, RAB34, RAB7B, RAF1, RARG, RASA1, RASAL1, RASGRP1, RASSF5, RAVER2, RB1, RBL1, RBMS1, RDH10, RECK, RFFL, RGS1, RGS11, RGS2, RHOA, RHOB, RHOG, RIMS3, RNF128, RNF138, RNMT, RNPEPL1, RORA, RP2, RPA1, RPA2, RPS19, RRAD, RSAD1, RSAD2, RTKN, RTL6, RUNX1, RUNX1T1, RXRA, RYK, S100A2, S100A4, SARDH, SAT1, SBDS, SCARA5, SDC1, SERP1, SERPINA3, SERPINB5, SETD1A, SETD1B, SETD2, SETD3, SETD7, SETDB1, SETDB2, SETMAR, SFPQ, SFRP4, SGK1, SGPL1, SH3GL2, SH3TC2, SHROOM2, SIRT1, SLC12A8, SLC14A1, SLC15A4, SLC16A1, SLC16A10, SLC16A2, SLC17A5, SLC18A2, SLC22A1, SLC22A16, SLC22A4, SLC22A5, SLC25A20, SLC25A26, SLC25A29, SLC27A1, SLC27A3, SLC27A4, SLC27A6, SLC29A2, SLC29A3, SLC2A3, SLC30A7, SLC37A1, SLC38A3, SLC43A3, SLC44A1, SLC6A8, SLC7A8, SLCO1B1, SLIT2, SMAD2, SMAD5, SMAD6, SMCO4, SMO, SMOC2, SMOX, SMS, SMYD2, SMYD3, SNAI1, SNX1, SOCS1, SOCS3, SORL1, SOS1, SOS2, SOX21, SOX4, SOX5, SP1, SPCS1, SPDEF, SPHK1, SPON2, SRM, SRSF9, SSX1, ST18, ST3GAL5, ST6GALNAC6, STAG2, STAM2, STAT3, STMN1, SUCLG2, SUGCT, SULF1, SURF4, SUV39H1, SUV39H2, TAB2, TAFA5, TAGLN, TAGLN2, TARBP1, TAT, TCEA1, TCF4, TEAD1, TFAP2A, TFB1M, TFB2M, TGFB2, TGFB3, TGFBI, TGFBR1, TGFBR2, TGM2, TGS1, TH, THBS1, THEM4, THEM5, THEM6, THEMIS2, TIMP1, TIMP2, TIMP3, TJP2, TLCD3A, TMBIM6, TMEM109, TMEM134, TMEM263, TMLHE, TNC, TNFAIP3, TNFAIP6, TNPO1, TOM1L1, TOP2A, TOP3B, TOX3, TP53, TP53INP1, TP63, TPMT, TPO, TRAF3, TRAF6, TRAK1, TRAPPC3, TRDMT1, TRIM2, TRIM26, TRIM39, TRIM71, TRIP13, TRMT11, TRMT13, TRMT2B, TRMT44, TRMT5, TRMT61A, TRMT61B, TRMU, TRPM2, TRPV1, TSC1, TSG101, TSPAN12, TTL, TUBB6, TUSC2, TXNIP, TXNRD1, TYMP, TYR, TYW1, TYW1B, TYW2, TYW3, UBE2I, UBE2N, UCKL1, UGT1A3, UHRF1, UPK1A, UPK2, UPK3A, UPP1, UPP2, UPRT, UQCC1, UQCRC2, USF2, USP1, USP46, USP48, UST, VAMP3, VARS1, VARS2, VCF1, VEGFA, VEGFC, VEGFD, VILL, VPS37C, VRK3, VSNL1, WDR62, WDR83OS, WNT3A, XDH, XPNPEP2, XPO6, XYLT1, YAP1, YARS1, YARS2, YIPF5, YWHAZ, ZBTB10, ZBTB48, ZDHHC3, ZDHHC4, ZEB1, ZFP36L1, ZFP91, ZFPM2, ZFR2, ZNF219, ZNF521, ZNF543
